Paper: PMC5560149
Gene lists read by software from the paper's tables and supplementary files (Rummagene). Names were converted to human gene symbols, whatever the organism studied; row order is not kept.

Column: jcav08p2303.nxml--Key_network_objects
Caption: cancer cell lines using networks of transcriptional regulation. The top-ranked transcription factors were c-Myc, YY**1**  Transcriptional regulation analysis of differentially expressed proteins associated with mitochondrial energy metabolism in cancer cell lines compared with RWPE-1 cellsc‑MycYY1ERR3CREB1SP1ERR1NRF1E2F1NRF2ZNF143
Genes (8): E2F1, ZNF143, YY1, ESRRG, NRF1, CREB1, ESRRA, SP1
